Paper: PMC8335898 (part 1 of 4)
Gene lists read by software from the paper's tables and supplementary files (Rummagene). Names were converted to human gene symbols, whatever the organism studied; row order is not kept.

Column: 12864_2021_7904_MOESM10_ESM.xlsx-mRNA_Expression-Unnamed_19
Caption: (|fold change| ≥ 2, P < 0.05) between Fs and Fts (Fig. 5A, Table **S7-1**)  Additional file 10: Table S7-1. mRNA expression profile of fresh and frozen-thawed sperm
Genes (691): NAF1, DCSTAMP, DNAJC3, PSORS1C2, IL15, GPANK1, C5AR1, OPRM1, CAMSAP2, CENPU, ADGRF4, ADSS1, LPAR2, SMAD4, EWSR1, NR6A1, RPSA, CNP, ADGRG5, BAMBI, SOCS6, SAT2, CYSLTR2, CHD1, FABP5, MYH14, RETN, USP28, PIK3CG, CAB39L, SLC35G1, IYD, ABRA, DUSP1, ECI1, SERPINE2, TLDC2, NELFB, IL7R, EGR2, IL18, ADGRG2, BMAL1, MOCS3, LINS1, PTBP3, DGAT1, HBEGF, MAPK9, SPI1, NREP, RPL22, FITM1, PSMB9, ANKEF1, YIPF5, HILPDA, IFI30, DHX16, PTGIS, ICAM3, PPP4R3B, ADGRD2, PIDD1, HACD4, PCED1A, BCAT2, TBC1D24, MTERF3, ODAM, GLIS2, MAVS, NEURL1, ZNF414, CFDP1, CCT3, KLK3, FFAR2, PRRC2C, CFTR, SHTN1, KLK15, MB21D2, KCNA2, TRPM2, WAPL, CD40, HS3ST6, SDHC, CFAP58, SYCE3, MEST, ASPA, GSE1, GAPDH, PLIN3, TNFRSF8, PLCZ1, S100A12, ANGPTL4, MYCL, SRSF6, PRRT2, RIC1, ATG4D, OASL, EIF4G1, IK, KLHL41, SLC45A2, TBX21, BOD1L1, MAPK1, GTF3C3, CEP162, ACSL1, RBFA, C1QC, HSPD1, DMTN, SSTR5, MT-CYB, SLC4A5, PTBP2, SERPINE1, DYNLL1, DDR1, CFD, MGAT4C, SLC2A4, CFAP45, ERP44, PLEKHD1, SCAF8, CD101, FSHB, DDX4, STK11, NOD1, FAM110D, MSMO1, OPRL1, RAG1, KLF7, TRIM77, ADGRL4, ADGRG6, P3H3, IFNL1, DDC, BRCC3, B3GLCT, TAPBP, ACKR3, RLN3, NUDT14, HMGN2, SRSF4, XCL1, TLN1, SLC38A2, NADK2, SLC35G2, MTSS1, TMEM233, IL4, LIPG, RAB1B, MMP25, ERO1B, DBP, CFAP36, FOXO1, WT1, PRR3, CFAP97, ELP6, IL31, TPT1, CAPN15, SAT1, GDF11, PTBP1, FOXO4, ADGRL1, CEP295, TUBB2A, MMP2, THY1, HOGA1, MTOR, DECR1, UBE2I, CARTPT, GATB, GTF3A, PDE5A, RHOT2, MLC1, GALNT18, LIPE, ASIC5, TRIM50, KIZ, S100G, ADSS2, ZRANB2, CEND1, ATF6B, P3H2, ITGB3, CCL28, BPIFB3, PROP1, PSMC5, KCNB1, ATP2A1, ERC1, OGT, AP5M1, ECE1, COPG1, LGALS4, AGO2, CCDC179, CERS3, DDX3Y, KCNN4, BECN1, ZNF16, RTL1, KAT2A, PTPN1, ABHD17B, KAT7, NCOA3, SON, FOLH1, NTRK3, NKAIN3, DLD, TXNRD1, RPN2, VDR, HMOX1, RAE1, TRMT10B, HYKK, RAG2, PTGR1, IRF1, STK26, ABCG2, NDC1, DRC11L, TAF1A, SPRR1B, TTF1, GCSAM, IFIH1, GANAB, KLF9, ACYP1, NR1I2, ZSCAN26, SDC1, MED27, SRGAP2, TNFSF10, HCST, OXCT1, TGFBR1, CERS4, CERS2, SEC62, FBXO32, MMUT, ANAPC10, NAA38, SGMS1, TRIM55, SUN5, PPP1R14A, LRRIQ3, PSEN2, TSTD1, TNFRSF1B, RBM38, ITGB2, SARAF, WNK1, CHUK, SLITRK4, AKAP10, NME8, RUNX3, CD247, SLC17A4, ARAF, FASTKD4, ZBED6, ACVR2A, SLC9A4, TNFSF13B, MEOX2, EMC9, ALOX5AP, P3H4, ITGA2, PCK2, LMNTD1, PDLIM5, SLF1, KCNN3, MAGI1, DHRS4, EDNRB, ARHGEF2, RXRB, TREM1, MKI67, PAQR7, CIRBP, CFAP52, MTERF4, PAG1, KLRK1, UNC5B, MAPK3, SMAD1, P2RY10, SLC23A1, COLGALT1, FUNDC2, SLC9A5, ZNF322, GPX4, TIMP1, RAP2A, AIMP1, CCAR2, LGTN, ART4, ATXN1, CALCR, SLC1A1, BPIFB2, UNC45B, DXO, METTL16, PPP4R3A, ADGRL2, MMP14, ANGPT1, PNPLA2, IRF8, USP7, EMC4, MOB4, AMBP, CEP41, ICE2, SNRPA, ATP2B4, GALNT15, FXYD1, SLC9A3, ZNF112, NTNG2, ADGRA2, MPC2, CCL5, BEST1, TIMP4, OTULIN, MYL11, SPEF2, PPP1R12A, CRAMP1, NABP2, LPAR3, ZFP36L2, BLTP3A, ACLY, BLOC1S6, TRAFD1, ADGRE1, ITPRID2, ADGRG7, PAXBP1, TEAD4, SPAST, CEP126, CCN2, CFAP70, CENPI, WDR45B, RAB29, SRSF5, C4A, AKR1E2, NOCT, BCO1, NLRC3, BRD2, RAD21, SREBF2, SFTPC, INPPL1, ERCC6, ECI2, KIFBP, VEGFA, SLC5A2, TSSK1B, LRR1, PAPPA, KCNJ2, FOXO3, MCU, CD274, ENPP2, OOSP2, ADGRG1, DAPK3, KCNE5, VARS1, NEMF, GP1BB, GFPT1, JCHAIN, SLC25A14, ADGRA3, LAMP1, LMAN2, SLC29A1, HNRNPLL, LY96, WLS, BPIFC, FUOM, SNU13, ICAM2, C10orf120, TRA2B, HLA-DMA, TWIST1, KCNIP1, AKT2, NGF, NPSR1, PHYKPL, CREB1, KIF15, BDKRB1, SERPINH1, DHX58, WEE2, JADE3, SPCS1, ATOH1, FABP7, SUSD6, ADAM2, KDM6A, STEAP1, LY86, STING1, PXYLP1, LEAP2, MGARP, BMP15, SLC1A5, IL7, LRRC75A, ADGRF1, VIPR2, ANXA1, SMAD3, CRACR2B, TENM2, RXFP2, SULT1A1, APLP2, PBRM1, CFAP57, MSS51, EDF1, DESI1, MRPL58, ST3GAL1, EMC3, MT1A, IGFBP3, COPS5, ADGRG3, ITIH4, SLC1A4, JADE2, SLC25A27, HGH1, LTA, CASR, IDO1, IL17F, ADGRA1, IGF2R, GPI, CRISP1, APTX, PCSK1, ACTB, NCOA2, VCAN, GAD2, TUBA1A, SRPRB, SLC22A8, RTCA, ODF1, TFIP11, MAT2A, NOC3L, FOXN3, BAK1, SLC9A1, FAIM, FABP2, CD209, SLC2A2, TNFSF11, CPQ, BAG6, ESRRA, ABCC8, P3H1, TNK2, TANGO2, KNG1, CLIP3, MINK1, PLIN5, SMARCA5, NWD2, GATM, ACTA1, RAD51B, HACD3, SLC44A2, RGCC, LYVE1, TNNC1, GCN1, CMTR1, MTERF1, LIMA1, MTFR2, IL17A, SFTPB, SPINK4, ITGB1, TET1, TENM4, PRMT9, TNFSF12, NOS1, SLC5A5, MAP3K19, AGMO, TKFC, TRHDE, TEK, NTMT1, TMPRSS15, UIMC1, CIPC, CENPC, SDC2, CENPM, CD70, ERICH6, DNAJC5B, POU2F1, P4HA1, DDOST, MPC1, POLR2I, KRT2, GALNT16, NPVF, UBA1, MED7, CXCL6, GP9, CYP21A2, SLC22A7, PLA2G6, SAXO2, AMH, VIPAS39, FCER2, MMP13, TIMP3, SLC6A6, RTN4R, BPIFB4, ZBTB18, NABP1, DNAJB1, NELFA, SLC5A1, GJA1, KAT6B, DEGS1, NELFE, RPS4X, KMT2E, CNPY3, LGALS3, ABAT, TFB1M, FATE1, MCHR2, IL5, ICAM1, BATF3, TLR6, TLR7, NAMPT, ADIG, ENTPD1, PMEPA1, GNRH1, CCL2, CRACR2A, OPALIN, HCAR1, SLC25A24, ZSCAN9, SLA, CLEC5A, CXCL9, MSRB1, SMAP2, ZBP1, KLHL42, ADAM17, TOR1A, SCAF11, ABHD16A, PRPH, ADCY8, SLC9B2, MYOT, SLC17A2, HACD1, ADAP1, JADE1, ESR1, SORBS3, CEP83, CACNB1, ADGRF3, TRMT10A, TP53, MPG, SLC11A1, MDH2, ELSPBP1, MFSD6, MTERF2, DCPS, ASIC1, RAC1, UQCR10, CYCS, SULT4A1, PLIN1, XDH, CYP7A1, LRRC75B, KISS1R, KDM7A, NR5A1, TBCB, TSHB, CXCL14, SMARCA4, PPP1R21, DUS2, TNFRSF6B

Column: 12864_2021_7904_MOESM4_ESM.docx-0-Gene_symbol
Caption: top 10 significantly increased and decreased m6A peaks in Fts are listed in Table **S3**  Additional file 4: Table S3. Genes containing the top ten hyper-methylated peaks in boar Fts compared with Fs
Genes (8): RXFP1, PRPF3, ZHX1, INTS11, PCNX4, XIRP2, ZNF786, ZBTB20

Column: 12864_2021_Article_7904.nxml--Gene_symbol
Caption: determined by RNA-sEq. Scatter plots showed the presence of 295 significantly up-regulated genes and 2,07**1**  Functions of the differentially expressed and methylated DEGs between Fs and Fts during cryopreservationMethylationACLYPDE4ANFATC3BCL2L1CARD6PIK3R1NCALDSOX9PLCB1
Genes (9): CARD6, BCL2L1, NFATC3, NCALD, ACLY, PDE4A, PLCB1, PIK3R1, SOX9

Column: 12864_2021_7904_MOESM11_ESM.xlsx-dn_Fts1_Input_vs_Fs1_Input-Unnamed_13
Caption: change| ≥ 2, P < 0.05 between Fs and Fts (Fig. 5A, Table S7-1, **S7-2**)  Additional file 11: Table S7-2. Differentially expressed mRNAs in fresh and frozen-thawed sperm
Genes (485): FABP7, NAMPT, NLRC3, ARHGEF2, S100G, LTA, NR1I2, KCNB1, NELFA, GDF11, FXYD1, HMOX1, NTRK3, DCSTAMP, KLRK1, TIMP3, BPIFB2, ACVR2A, BMAL1, MCHR2, APLP2, PROP1, HACD4, OXCT1, MSRB1, HILPDA, LPAR3, VIPR2, SDHC, HBEGF, SLC9A1, TLDC2, RGCC, SOCS6, AGMO, DHX58, ITGA2, CYP21A2, PLEKHD1, KCNA2, LRRC75B, RBM38, ADGRG6, ZBP1, TMEM233, IL31, KDM7A, ADGRG3, IL18, SLITRK4, KCNN3, TUBB2A, SLC17A4, FABP5, CFAP57, FAIM, UNC45B, PSMB9, FATE1, WEE2, APTX, CEP162, CFDP1, INPPL1, LYVE1, GP9, SAT2, SLA, SUN5, CFD, CASR, TGFBR1, ICE2, TRAFD1, CNP, PPP1R14A, GCSAM, EMC4, B3GLCT, TNFSF13B, ZRANB2, CACNB1, DNAJB1, P3H4, ZSCAN9, IRF8, CD70, MPG, MT-CYB, HS3ST6, USP7, LRRC75A, SLC22A8, DGAT1, TBX21, CENPM, TRPM2, FITM1, SMAP2, FOXO3, SLC22A7, IL5, TUBA1A, TAPBP, COPG1, METTL16, RAG2, NREP, PSORS1C2, MED27, KLK15, TNFSF11, IL4, ADGRA2, RLN3, MPC2, MKI67, TRHDE, ZNF414, THY1, CXCL9, FOLH1, MAT2A, SARAF, ADGRF4, IFNL1, STK26, TSHB, IL17F, CENPI, P3H1, MAP3K19, DRC11L, PLIN3, TOR1A, MGARP, MDH2, EDNRB, SSTR5, ATP2A1, CMTR1, OGT, PTBP2, GJA1, RIC1, RTCA, CXCL14, ABHD16A, CYP7A1, LRRIQ3, AMBP, CXCL6, ITPRID2, SERPINH1, EWSR1, DUSP1, CFAP36, CYSLTR2, COLGALT1, TRA2B, IFIH1, ZSCAN26, OASL, NPVF, SLC9A3, ANAPC10, NPSR1, ITGB1, ACLY, ADGRG7, SCAF8, RAG1, CLIP3, CERS3, CRACR2B, RXFP2, TRIM77, TNNC1, COPS5, GP1BB, MCU, PPP4R3B, CCL5, CCAR2, RPSA, IFI30, NOCT, TTF1, MAGI1, TFB1M, GALNT16, JCHAIN, MTFR2, NOC3L, KCNIP1, SLC45A2, KDM6A, OPRM1, AKR1E2, KMT2E, RHOT2, CEP41, ZBTB18, SLC17A2, KIFBP, C5AR1, MEST, ADGRL4, SON, NOS1, TEAD4, KLF9, ADGRF3, P2RY10, P3H3, ATOH1, ZNF16, ZNF322, SFTPB, DNAJC3, IL17A, SLC2A4, CEND1, YIPF5, LINS1, TLR6, PLIN5, MTERF2, CAB39L, MMP14, IL7R, XDH, MAVS, MOCS3, HACD3, SPRR1B, BLTP3A, ASIC5, MMP13, PCK2, OPRL1, ST3GAL1, PPP1R21, ADIG, BATF3, TNFSF10, FABP2, NTNG2, ECI2, GALNT15, GPI, MED7, PAXBP1, TRIM50, CYCS, STK11, SUSD6, TIMP4, MAPK9, ITGB3, ICAM2, SLC25A27, PLA2G6, CIPC, CHUK, TNFRSF6B, DEGS1, BMP15, NELFB, TENM2, MYH14, DMTN, RTN4R, CENPU, TSTD1, ELP6, KRT2, MOB4, CEP295, CD274, JADE2, SULT1A1, CRISP1, SLC1A1, TFIP11, BEST1, LIMA1, HYKK, VEGFA, RPN2, PIK3CG, LY86, MTERF3, MTERF4, STING1, DDOST, KAT2A, ART4, RUNX3, GSE1, CFAP52, TNFSF12, KLK3, IDO1, CERS4, IK, TRIM55, TP53, ERP44, PAG1, ADGRA1, TEK, TRMT10A, SLC38A2, FFAR2, MGAT4C, DCPS, SNRPA, MRPL58, HLA-DMA, GATM, RBFA, SMAD3, WAPL, VCAN, PIDD1, TNFRSF1B, IRF1, KLHL42, UBE2I, PSEN2, SLC2A2, SDC2, ADGRA3, PHYKPL, SCAF11, ATXN1, MEOX2, RETN, MT1A, SAT1, MTSS1, SLC4A5, HACD1, RAD51B, TKFC, SERPINE2, SLC23A1, CENPC, SLC11A1, PDE5A, FUOM, LEAP2, S100A12, SLC25A24, ADSS2, AP5M1, GFPT1, P3H2, ZNF112, FCER2, PTGIS, BPIFB3, RAB29, CFAP45, KLHL41, TNFRSF8, KCNN4, AKAP10, MAPK1, OPALIN, MSMO1, SLC5A5, ACYP1, RPS4X, LPAR2, DDR1, GLIS2, EGR2, SLC35G2, ZFP36L2, BOD1L1, PRRT2, WDR45B, BLOC1S6, ERICH6, MFSD6, IYD, UQCR10, ABHD17B, CERS2, ICAM1, ADGRG1, TNK2, BRCC3, ADGRL2, PCSK1, DLD, PNPLA2, LMAN2, VDR, BAK1, LGALS4, C10orf120, BDKRB1, PRMT9, ADGRF1, AGO2, CCL28, ADGRD2, BPIFB4, FOXO1, CALCR, CRACR2A, SLC1A5, DBP, SAXO2, ADSS1, RTL1, BAMBI, SLF1, SRSF6, MMP25, PMEPA1, IL7, HCAR1, DECR1, ATF6B, FSHB, RAC1, DXO, SPI1, MLC1, PBRM1, ADGRL1, NKAIN3, CD101, RPL22, HGH1, TPT1, MAPK3, NME8, NUDT14, SLC44A2, SLC29A1, PRPH, CFAP97, HOGA1, ESRRA, USP28, ANGPTL4, ADGRG2, CD40, TIMP1, MYCL, SDC1, RXRB, NGF, KIF15, SLC35G1, SLC9A4, ASIC1, FBXO32, MSS51, ECE1, ODAM, LGALS3, SLC9B2, PRRC2C, CPQ, LRR1, PLIN1, ACKR3, SGMS1, OTULIN, PXYLP1, ANXA1, KIZ, SLC25A14, PPP4R3A, PDLIM5, NAF1, NAA38, GAD2, GTF3A

Column: 12864_2021_7904_MOESM11_ESM.xlsx-up_Fts2_Input_vs_Fs2_Input-Unnamed_13
Caption: change| ≥ 2, P < 0.05 between Fs and Fts (Fig. 5A, Table S7-1, **S7-2**)  Additional file 11: Table S7-2. Differentially expressed mRNAs in fresh and frozen-thawed sperm
Genes (44): PCED1A, SRSF4, SNU13, IL31, MINK1, ESR1, TXNRD1, MAT2A, SMAD1, PAQR7, ODF1, THY1, TBC1D24, TSSK1B, BAG6, TET1, SYCE3, IDO1, LGALS4, ACTB, SMARCA4, BRD2, BCAT2, GPX4, HMOX1, PRPH, TANGO2, DESI1, COLGALT1, CRAMP1, PAG1, ERO1B, BMAL1, NEURL1, WNK1, ADGRA1, ADGRL1, ATF6B, MYH14, LIPE, CARTPT, ATP2B4, SEC62, ADGRA3

Column: 12864_2021_7904_MOESM11_ESM.xlsx-dn_Fts2_Input_vs_Fs2_Input-Unnamed_13
Caption: change| ≥ 2, P < 0.05 between Fs and Fts (Fig. 5A, Table S7-1, **S7-2**)  Additional file 11: Table S7-2. Differentially expressed mRNAs in fresh and frozen-thawed sperm
Genes (568): LINS1, TNFRSF8, BOD1L1, ZNF16, PPP1R14A, RTL1, TBX21, PIK3CG, SNRPA, MPC2, P4HA1, TNFSF10, DHX16, C4A, ERC1, TP53, DBP, MYCL, NADK2, RPN2, ELSPBP1, ADAM17, ZBP1, RIC1, RXFP2, CYCS, APTX, SLC35G1, NAMPT, DDR1, ADGRF4, TTF1, SMAP2, MED27, BAMBI, ABHD17B, SRGAP2, ADGRL4, GSE1, CFAP97, PXYLP1, YIPF5, SON, SAXO2, DAPK3, MAPK1, MEST, KISS1R, RBFA, ADSS1, GJA1, SPAST, TEK, CLIP3, ZSCAN26, ADCY8, CASR, GP1BB, GPI, FFAR2, HACD1, SLC25A24, PNPLA2, SPINK4, KAT7, EMC9, ACKR3, MOB4, POU2F1, GP9, TAPBP, TLR6, TSTD1, XDH, GCSAM, ADGRG6, C10orf120, BDKRB1, FOXO4, P3H3, MKI67, RAD51B, ADGRG1, OPRM1, BAK1, SLA, WDR45B, MGAT4C, TRPM2, DCPS, ST3GAL1, HOGA1, HNRNPLL, NOC3L, LRRIQ3, ENPP2, BPIFC, SLC9B2, WAPL, DEGS1, CYP7A1, SRSF5, FOXO1, KLK3, TOR1A, RHOT2, PTPN1, KIZ, INPPL1, FABP2, PROP1, ADGRL2, LRR1, STING1, BEST1, HMGN2, NELFB, ZRANB2, CCL5, DECR1, DYNLL1, SLC2A4, EDNRB, CAMSAP2, ABHD16A, TNNC1, SLC11A1, ZBTB18, SLC17A2, NREP, P3H4, RAB29, TNFSF12, FCER2, OGT, CERS2, OPALIN, SMAD4, PPP4R3B, MED7, SDHC, CEP83, EGR2, DMTN, SMAD3, NME8, ANGPTL4, ATOH1, PAPPA, DDX3Y, AMBP, KCNB1, ADGRG2, ADGRF1, JADE1, SLC35G2, SLC23A1, MTERF2, METTL16, GDF11, ATXN1, CFAP52, SLC2A2, SUN5, HSPD1, LY86, MAGI1, PIDD1, GPANK1, HACD3, EMC3, CENPM, NPVF, SPCS1, SLC25A27, SERPINH1, TIMP3, ACYP1, SLC5A1, CXCL14, FABP5, SPEF2, GALNT15, SERPINE1, SORBS3, IL17A, NAF1, ITGA2, BPIFB2, CAB39L, ZNF322, LYVE1, PLEKHD1, STK11, CHD1, RTCA, LMAN2, OXCT1, RPL22, PAXBP1, WLS, GAPDH, LTA, RGCC, TRIM77, ZFP36L2, PCSK1, S100G, LPAR3, DNAJC3, CYP21A2, ESRRA, TNFRSF1B, CIPC, BPIFB4, ADGRE1, TRMT10B, RBM38, PTBP3, KLRK1, CXCL6, MTFR2, CEP41, BRCC3, SLC44A2, MT-CYB, HACD4, CPQ, SLITRK4, SRSF6, RAD21, IRF1, PTGIS, PCK2, JADE2, ICAM1, CNPY3, OTULIN, CFAP45, TGFBR1, ADGRG7, CXCL9, MLC1, SLC29A1, NDC1, TPT1, CFD, ZSCAN9, FUOM, TAF1A, TRIM55, IRF8, SLC9A3, ITPRID2, SLC9A4, B3GLCT, AGMO, MGARP, KLHL42, STK26, CNP, FITM1, SPRR1B, PSORS1C2, ZNF112, LIPG, TMPRSS15, MRPL58, HCAR1, SERPINE2, ITGB1, SLC45A2, MCHR2, EDF1, DNAJB1, PSEN2, ASIC5, CRACR2B, DXO, DRC11L, PLIN3, SUSD6, CEP295, PPP4R3A, MEOX2, OPRL1, ECE1, SMARCA5, MMP25, ARHGEF2, RPSA, CAPN15, MMP14, ANXA1, BLOC1S6, GAD2, HBEGF, DLD, NOS1, CD40, SLF1, RXRB, SHTN1, SFTPB, KLF9, LPAR2, MSRB1, GALNT16, TWIST1, RLN3, SLC5A5, KCNN4, GCN1, PPP1R21, MT1A, TRHDE, MAPK3, KDM7A, JCHAIN, UBE2I, ODAM, ZBED6, PDE5A, CENPI, BMP15, ART4, HILPDA, NOCT, MSMO1, NTRK3, RAG2, PSMC5, CFAP36, NGF, SLC1A1, MTERF3, MMUT, CERS3, CMTR1, KCNIP1, HYKK, PPP1R12A, MAPK9, HCST, SCAF8, CCL2, P2RY10, TRAFD1, HGH1, GATM, FOXO3, SLC9A5, IFIH1, NAA38, ACVR2A, POLR2I, MTSS1, ELP6, NABP1, CREB1, SLC25A14, KDM6A, CEND1, DHX58, CCDC179, CERS4, PHYKPL, ITIH4, WEE2, AGO2, PTBP1, PRR3, KRT2, VARS1, NTNG2, COPG1, SGMS1, AKR1E2, ADIG, MTERF1, FABP7, TENM2, RAB1B, ENTPD1, NCOA2, ADGRG3, MPG, LIMA1, UNC45B, PLIN1, PTBP2, S100A12, SOCS6, CACNB1, IL17F, ANGPT1, DGAT1, RAG1, NUDT14, NR1I2, TRMT10A, DUS2, ZNF414, SDC2, SCAF11, CFAP70, SPI1, LEAP2, NCOA3, DCSTAMP, MFSD6, KLHL41, TFIP11, EMC4, ERICH6, VIPR2, TRIM50, ATP2A1, DDOST, NR5A1, CIRBP, SLC9A1, UBA1, PLA2G6, AKAP10, SULT1A1, SAT1, CRISP1, FOXN3, GFPT1, CEP162, NELFE, IL4, ASIC1, CD274, CENPC, C5AR1, CCL28, IL7R, FBXO32, TKFC, ITGB2, TMEM233, WT1, MDH2, NKAIN3, RUNX3, RAC1, FATE1, ABCG2, MAVS, TENM4, GTF3A, CFDP1, SLC1A5, CCAR2, TRA2B, ACSL1, NWD2, PBRM1, PTGR1, USP28, ICE2, ITGB3, CFAP57, SULT4A1, PRRC2C, VEGFA, KIFBP, RETN, ACTA1, USP7, PLIN5, MYL11, MTERF4, RPS4X, TLDC2, XCL1, MOCS3, IK, KLK15, SLC4A5, TFB1M, ERP44, ECI2, CRACR2A, SLC38A2, LMNTD1, ADSS2, TEAD4, ADGRD2, PRRT2, NLRC3, CENPU, APLP2, GLIS2, ADGRF3, KCNN3, ICAM3, PDLIM5, PMEPA1, MB21D2, MAP3K19, P3H1, IGF2R, TNK2, TUBA1A, SDC1, NPSR1, ABCC8, SREBF2, PRMT9, BPIFB3, TUBB2A, GALNT18, VDR, SLC17A4, FOLH1, OASL, UQCR10, NELFA, CYSLTR2, AIMP1, FSHB, SARAF, CD101, IYD, ICAM2, TNFSF11, FAIM, IFI30, HS3ST6, KCNA2, ECI1, MCU, BATF3, IL7, COPS5, AP5M1, HLA-DMA, LRRC75A, RAE1, PSMB9, MSS51, SLC22A7, ANAPC10, CD70, SLC22A8, KAT2A, EWSR1, SAT2, FUNDC2, ADGRA2, TNFSF13B, CHUK, TLN1, IL5, ACLY, KAT6B, ADAM2, SSTR5, CFAP58, RTN4R, TIMP4, BLTP3A, CALCR, P3H2, DUSP1

Column: 12864_2021_7904_MOESM11_ESM.xlsx-up_Fts3_Input_vs_Fs3_Input-Unnamed_13
Caption: change| ≥ 2, P < 0.05 between Fs and Fts (Fig. 5A, Table S7-1, **S7-2**)  Additional file 11: Table S7-2. Differentially expressed mRNAs in fresh and frozen-thawed sperm
Genes (63): RBFA, NOC3L, CD247, IGF2R, NR6A1, TNFSF10, SPEF2, AGO2, COPS5, DDX3Y, PLA2G6, HMGN2, ADAP1, SLC5A1, ADAM17, MTERF3, MSRB1, DDX4, SDC2, PPP1R21, NEURL1, NCOA2, SLC6A6, FUNDC2, GSE1, SLC1A4, NTRK3, FOXN3, PNPLA2, DUSP1, ODF1, DMTN, MOB4, MMUT, ERO1B, SREBF2, EIF4G1, CMTR1, FITM1, DESI1, SFTPC, CCDC179, MINK1, CIRBP, BCO1, PBRM1, SMAD1, EMC9, ICE2, SRSF5, CIPC, DEGS1, SRSF4, PAQR7, GTF3C3, DNAJC3, TUBB2A, ARAF, CHD1, SDHC, AKT2, CRACR2A, HACD1

Column: 12864_2021_7904_MOESM11_ESM.xlsx-dn_Fts3_Input_vs_Fs3_Input-Unnamed_13
Caption: change| ≥ 2, P < 0.05 between Fs and Fts (Fig. 5A, Table S7-1, **S7-2**)  Additional file 11: Table S7-2. Differentially expressed mRNAs in fresh and frozen-thawed sperm
Genes (573): KIZ, ABCG2, RAB29, TNFSF11, ENPP2, LAMP1, FBXO32, ZBP1, ERICH6, PRMT9, XCL1, ADAM2, DYNLL1, CYSLTR2, ITGB2, SHTN1, RETN, GNRH1, SERPINE1, BPIFB2, WAPL, C1QC, ANXA1, ACKR3, ACTB, ADGRL1, GTF3A, TNK2, SRPRB, MT-CYB, NPVF, NOS1, THY1, FOXO3, P3H2, GPANK1, ATF6B, PMEPA1, SOCS6, CRACR2B, SLF1, MOCS3, UQCR10, SLC9B2, VCAN, SPI1, ABCC8, ADGRG6, POU2F1, PLCZ1, CFD, SUN5, MAPK3, ZFP36L2, DDR1, MLC1, SLITRK4, LRRC75A, FUOM, SULT4A1, P4HA1, MKI67, MCHR2, KCNJ2, BPIFB3, SMAP2, KLK3, ICAM3, ASPA, MYCL, MT1A, TENM2, HSPD1, MAVS, PIK3CG, NWD2, SLC22A8, MCU, TNFSF12, CFAP52, POLR2I, C10orf120, CEP83, CEP126, CFTR, ADGRF1, ADGRF4, PSORS1C2, CLIP3, STEAP1, PPP4R3B, IFNL1, ODAM, TMPRSS15, ELSPBP1, ADGRG5, TRAFD1, NUDT14, COPG1, GAD2, DUS2, SAT2, SMARCA4, ATXN1, NAMPT, FFAR2, GALNT18, ERP44, SLC38A2, LY86, AMBP, CALCR, VIPAS39, MDH2, HGH1, SLC9A1, PTGR1, PTBP3, NELFA, METTL16, KIF15, PBRM1, ADGRL4, SON, MMP2, NOCT, OTULIN, XDH, PPP4R3A, TLR7, ARHGEF2, FSHB, TSSK1B, SLC17A2, MGAT4C, NELFB, CD101, MSMO1, ITPRID2, CFAP45, STING1, SUSD6, CFAP36, RTL1, RPN2, MPG, CPQ, ADGRL2, TIMP3, ADGRF3, SLC23A1, MB21D2, IFIH1, ASIC1, LPAR2, TGFBR1, IL17A, CNPY3, SLC9A3, STK26, SLC2A2, HBEGF, ICAM1, EMC4, TBX21, GP9, RIC1, CFAP57, UNC45B, RTCA, HACD3, ADGRG1, SNRPA, PSMB9, TLR6, ZSCAN9, KCNN4, CAB39L, GDF11, DCSTAMP, JCHAIN, DDOST, GAPDH, KAT6B, DECR1, BEST1, ITGB3, IL4, BLOC1S6, TLN1, PAXBP1, KDM6A, TAPBP, SERPINE2, MTSS1, CEP295, CENPM, PTPN1, PDLIM5, AKR1E2, B3GLCT, EDNRB, WDR45B, PTBP2, FAIM, SLC17A4, LGTN, ADCY8, RGCC, FATE1, ADGRG7, PCED1A, RAP2A, BLTP3A, CERS2, PAPPA, ZNF414, DRC11L, ABRA, TKFC, ACLY, GALNT15, LIMA1, CACNB1, BDKRB1, COLGALT1, RAC1, RPSA, MTERF2, PDE5A, SNU13, PHYKPL, ITIH4, PSEN2, ANGPT1, IL7, KLF9, ZNF16, IK, SPAST, ACTA1, TRMT10B, SLC2A4, KDM7A, MRPL58, CD274, RHOT2, MTERF4, HCAR1, SLC25A27, UBE2I, CEP162, PLEKHD1, BMP15, SLC1A5, TMEM233, CCN2, SLC25A24, PPP1R14A, KNG1, SEC62, ZBED6, LGALS3, S100A12, SLC5A5, TSHB, HS3ST6, DHRS4, ABHD16A, TSTD1, GATB, CEP41, MED7, SLC9A4, KCNIP1, TTF1, AIMP1, KCNE5, ATP2B4, MMP14, GANAB, CFAP58, PTBP1, MMP25, KCNB1, TRHDE, ALOX5AP, EMC3, JADE3, ST3GAL1, IRF1, ART4, KAT7, HMOX1, ESR1, TENM4, MPC2, CCL5, FOXO1, JADE2, RAD51B, ICAM2, STK11, CD70, ACYP1, SRSF6, CEND1, LINS1, UNC5B, BCAT2, TOR1A, CENPU, YIPF5, LEAP2, GCSAM, CRISP1, AKAP10, VIPR2, GLIS2, MAP3K19, RAE1, ASIC5, CYP21A2, AP5M1, TRA2B, CENPC, HYKK, NLRC3, MFSD6, GATM, SLC11A1, BAK1, PXYLP1, DLD, LYVE1, DHX58, TAF1A, RXFP2, FABP5, CXCL14, VEGFA, C5AR1, LRR1, OPRM1, ZNF112, TRIM55, MAPK9, NTNG2, OASL, MEOX2, TEAD4, NELFE, RAG2, TET1, TRIM50, HLA-DMA, SAT1, MAT2A, TRIM77, SLC25A14, CCAR2, RAB1B, GFPT1, TEK, FASTKD4, PRRT2, ITGB1, CAPN15, KLRK1, RBM38, SGMS1, CD209, ACSL1, TWIST1, KRT2, LPAR3, FCER2, ATP2A1, MTERF1, MED27, DGAT1, CYCS, KCNA2, FAM110D, CCL28, P3H3, WT1, PRRC2C, NR1I2, GJA1, BRD2, ABHD17B, FABP7, ADGRA2, PLIN3, BPIFC, LRRIQ3, SLC35G2, RTN4R, TPT1, DXO, SLC29A1, HACD4, NABP2, ECI2, MSS51, IFI30, ITGA2, SORBS3, RXRB, TNFSF13B, TBC1D24, KIFBP, DHX16, NCOA3, IRF8, GALNT16, DNAJC5B, TIMP1, EGR2, PROP1, SYCE3, IDO1, P3H1, TIMP4, FOXO4, BRCC3, ZBTB18, PIDD1, MAGI1, SLC45A2, EWSR1, NABP1, MYOT, DNAJB1, ADGRG2, SLC5A2, RLN3, IL31, ECE1, KAT2A, APLP2, SLC9A5, ABAT, ENTPD1, OPALIN, CREB1, KMT2E, ERCC6, TRMT10A, NGF, SMAD3, SARAF, FOLH1, SRGAP2, CXCL6, TLDC2, DBP, IL5, CENPI, HOGA1, KLK15, SLC44A2, IYD, HNRNPLL, ADIG, NAF1, NPSR1, NR5A1, RUNX3, LMNTD1, NKAIN3, TNFRSF8, SLA, OGT, ANAPC10, MTFR2, TRPM2, IL17F, TBCB, CYP7A1, NREP, S100G, SDC1, SLC1A1, ATG4D, TREM1, SMARCA5, ZSCAN26, PCSK1, VARS1, ESRRA, P3H4, BAMBI, PPP1R12A, MEST, OXCT1, KLHL41, BMAL1, ADGRA3, SLC22A7, OPRL1, ANGPTL4, SAXO2, IL7R, SLC35G1, ELP6, CASR, FABP2, CCL2, ECI1, PCK2, CNP, C4A, NME8, ADGRG3, TNFRSF1B, ATOH1, PTGIS, CARTPT, BECN1, LTA, ZRANB2, PLIN1, PAG1, KCNN3, SCAF8, SSTR5, RPS4X, CXCL9, NOD1, HILPDA, WLS, SCAF11, PSMC5, ACVR2A, DCPS, LIPG, SPCS1, DDC, MAPK1, NDC1, BATF3, APTX, NAA38, MMP13, CHUK, SERPINH1, VDR, ADGRE1, ADSS1, PRPH, RAG1, GCN1, ZNF322, ADSS2, TP53, CFAP97, KLF7, GPI, LMAN2, LGALS4, AGMO, ADGRA1, CERS4, PLIN5, MTOR, USP28, WEE2, SPRR1B, TFIP11, GP1BB, CERS3

Column: 12864_2021_7904_MOESM11_ESM.xlsx-up_Fts_vs_Fs-Unnamed_13
Caption: change| ≥ 2, P < 0.05 between Fs and Fts (Fig. 5A, Table S7-1, **S7-2**)  Additional file 11: Table S7-2. Differentially expressed mRNAs in fresh and frozen-thawed sperm
Genes (10): SFTPC, DESI1, CARTPT, NEURL1, ODF1, HMOX1, PRPH, PAQR7, AKT2, BAG6

Column: 12864_2021_7904_MOESM13_ESM.docx-0-Gene_symbol
Caption: to counterparts in GenBank, all the primers were designed using NCBI Primer-Blast search (Table **S9**)  Additional file 13: Table S9. Primers used for RT-qPCR
Genes (16): METTL3, MYD88, GAPDH, NADK2, NHERF1, ACLY, MCUR1, FOXO3, ALKBH5, FASN, HIF1A, PKM, METTL14, PPP1R3B, FTO, YTHDF2

Column: 12864_2021_7904_MOESM2_ESM.xlsx-Fs1-Unnamed_12
Caption: change| ≥ 2 and P < 0.00001 in Fts were identified (Fig. 2B, Table **S2-1**)  Additional file 2: Table S2-1. Methylated RNA sites on mRNAs in fresh and frozen-thawed sperm
Genes (238): SLC9A4, SLC38A2, SPEF2, TRA2B, AGO2, SREBF2, DCSTAMP, NPVF, PLIN3, BPIFC, MAP3K19, CD40, ABCC12, EGR2, TRIM55, MOB4, NCOA3, CFAP58, ERC1, SMAD4, SHTN1, GALNT16, ICE2, SGMS1, PAPPA, SMAP2, CFTR, ADGRE1, KCNIP1, ATF6B, MCHR2, AIMP1, ADGRL1, CD274, PAG1, CD70, ADGRL4, AKT2, OGT, TNFSF12, P3H1, PTGIS, TRPM2, FCER2, ANXA1, PSMB9, GCSAM, KIFBP, FAM110D, CNP, ELSPBP1, FFAR2, SEC62, KISS1R, PROP1, PCSK1, ECE1, NREP, LAMB2, ENPP2, TENM4, IL18, TPT1, DECR1, BPIFB4, APLP2, DNAJC5B, WEE2, NR6A1, PRRC2C, TWIST1, KRT2, SORBS3, SCAF8, CAB39L, NDC1, LTA, GCN1, EIF4G1, DDR1, DLD, SLC9A5, USP7, ADGRD2, LGALS4, FOXN3, RAG2, PTGR1, MB21D2, GRIK2, GTF3A, ZBED6, HMGN2, ADGRL2, IDO1, MYH14, CEP41, KCNN4, MMUT, NR1H2, CIRBP, NR5A1, ANKEF1, NCOA2, KMT2E, UNC5B, ABCG2, CYSLTR2, CFAP70, VIPAS39, CMTR1, ATP2A1, EWSR1, KCNB1, NEMF, JADE1, FOXO3, KAT6B, TMPRSS15, GATM, RAE1, ATP2B4, CFDP1, METTL16, COLGALT1, TLN1, SUN5, SCAF11, ADGRA3, MEST, CHD1, BOD1L1, PRRT2, SRSF5, DHX16, SLC25A27, ADGRF4, CEP162, RIC1, WLS, COPS5, ETFDH, GPANK1, ZRANB2, SLC29A1, NPSR1, OPRM1, ADSS2, MOCS3, NAF1, SNRPA, RXFP1, CCN2, RLN3, BAG6, GATB, DDOST, SPI1, TEK, TRAFD1, SLC22A7, PRMT9, OXCT1, SLC1A1, ABCC8, DUSP1, P3H2, CENPC, KDM7A, BDKRB1, PSMB8, NABP1, ATOH1, MFSD6, IFIH1, NR1I2, CFAP45, ASIC1, TMEM233, FXYD1, MAPK1, RTL1, CLIP3, JADE2, BRD2, RTN4R, ERICH6, MTERF2, CIPC, AMBP, THY1, SRPRB, SNU13, MAGI1, HACD4, KIZ, ADGRG1, KLRK1, PLIN5, CFAP57, CRAMP1, DCPS, NOS1, GAPDH, MTERF1, DNAJB1, VCAN, ARHGEF2, CHUK, MAP3K5, LAT2, HS3ST6, SLF1, PIK3CG, P3H3, MTFR2, IL31, MINK1, VARS1, PDCD1LG2, ICAM2, ADGRF3, CD80, BMAL1, FABP3, SRGAP2, SLC5A1, MRPL58, JADE3, PDE5A, RAG1, MTOR, KLK3, ITGB1, GDF11, DRC11L, PLCZ1, NME8

Column: 12864_2021_7904_MOESM2_ESM.xlsx-Fs2-Unnamed_12
Caption: change| ≥ 2 and P < 0.00001 in Fts were identified (Fig. 2B, Table **S2-1**)  Additional file 2: Table S2-1. Methylated RNA sites on mRNAs in fresh and frozen-thawed sperm
Genes (268): TGFBR1, TENM4, SLC38A2, MT-CYB, LY86, TUBA1A, ADGRL4, XCL1, PIK3CG, DDOST, ICAM2, CFAP45, MOB4, MAPK1, HMGN2, WEE2, PAPPA, MKI67, AIMP1, BOD1L1, TET1, VIPAS39, MED7, RAG1, TAF1A, FOXO3, PTBP3, CYP7A1, SLC25A24, FABP3, NDC1, P3H3, TEK, NR6A1, HSPD1, AMBP, CRACR2A, SLF1, LIMA1, MEOX2, KIZ, RAD51B, CEP162, BDKRB1, SLA, PCSK1, ADGRF4, ACVR2A, NTNG2, PROP1, DLD, BMAL1, JADE2, DNAJC5B, IL15, RHOT2, LPAR2, CLIP3, PHYKPL, CCN2, NREP, ABCC8, UNC5B, SLC6A6, ANXA1, ATP2A1, PTPN1, IL7R, SLC17A4, GATM, IFNAR1, HS3ST6, NPSR1, ZSCAN26, OPRM1, GP9, KMT2E, MTFR2, SLC1A1, SORBS3, ADGRL2, PSMB9, MRPL58, SPI1, LGTN, CIPC, CD274, WNK1, MTERF1, ST3GAL1, CAB39L, MEST, NEMF, KCNIP1, SLC25A27, KIFBP, CRISP1, CD70, DNAJC3, MCHR2, PLIN5, GALNT16, RXFP1, ADGRG1, ZBED6, FFAR2, SRSF5, TRA2B, NR5A1, PRRC2C, SPEF2, KNG1, SNRPA, JADE1, RPL22, TBCB, FOXN3, ADGRG2, CD80, CD209, COPS5, ADSS2, CFAP70, COPG1, EDNRB, LGALS4, NELFB, COLGALT1, SLC11A1, SLC35G1, SLC9A4, PAG1, APLP2, JADE3, MDH2, UIMC1, LYVE1, ITGB1, P2RY10, SEC62, ITIH4, LIPG, PRRT2, NCOA2, ENTPD1, SGMS1, KCNB1, ABHD17B, CFDP1, SRGAP2, MINK1, KRT2, GTF3A, CFAP57, SCAF11, DRC11L, FAM110D, ASPA, GATB, USP7, MTERF2, PPP1R12A, KCNJ2, CEP41, ECE1, DHRS4, PRMT9, GRIK2, SMAP2, P3H2, PDE5A, NOC3L, KCNN3, ERC1, MYH14, ADGRG3, SMARCA5, KDM7A, ESR1, HACD4, MMP14, EIF4G1, EGR2, RAE1, RIC1, MAGI1, SLC45A2, PLCZ1, OTULIN, CEP126, FXYD1, TNK2, CENPC, ARHGEF2, CTTNBP2, ASIC1, PDCD1LG2, EWSR1, BRD2, CEP295, ADGRF1, CHD1, SLC5A1, CD40, CASR, ADGRE1, GDF11, METTL16, TRPM2, FBXO32, ADGRF3, ATP2B4, SRSF4, ENPP2, FCER2, RTL1, THY1, CMTR1, PRPH, APTX, MTOR, SHTN1, CRAMP1, ITGA2, VARS1, NME8, TMEM233, FABP7, IFIH1, TRIM55, ADCY8, BECN1, SMARCA4, SLC9A5, ADGRL1, ABCG2, NR1I2, LEAP2, CHUK, DDR1, ANKEF1, DCPS, RAG2, PTGIS, TNFSF12, ETFDH, CYSLTR2, XDH, MMUT, BPIFC, AGO2, GCN1, TLN1, TENM2, NOS1, RXFP2, CFTR, SCAF8, PAQR7, RPN2, ABAT, KAT6B, PLIN1, CFAP58, ESRRA, ABCC12, SUN5, MAP3K19

Column: 12864_2021_7904_MOESM2_ESM.xlsx-Fs3-Unnamed_12
Caption: change| ≥ 2 and P < 0.00001 in Fts were identified (Fig. 2B, Table **S2-1**)  Additional file 2: Table S2-1. Methylated RNA sites on mRNAs in fresh and frozen-thawed sperm
Genes (271): NPSR1, CFDP1, PBRM1, CERS3, SLC22A7, SLC9A5, KMT2E, HACD4, COPS5, PPP1R12A, CD40, ETFDH, IDH1, BOD1L1, FABP2, NADK2, ICAM2, DCPS, NPVF, TEK, TFIP11, TRAFD1, CEP162, CFAP58, CCT3, IL7R, CTTNBP2, ERP44, GCN1, ATP2A1, ADGRG1, MPG, ANXA1, OTULIN, CFTR, NCOA2, SLC5A1, IL4, MTOR, SPEF2, FOXO3, SLC9A1, SLC25A24, PAQR7, ADGRL1, TMEM233, TMSB4X, GFPT1, NEMF, KCNB1, OGT, AIMP1, SNRPA, SHTN1, FAM110D, MEST, KLF7, CMTR1, LGALS4, MYOT, ART4, CAMSAP2, MTERF1, SMARCA4, GDF11, KIZ, NME8, TLN1, CRAMP1, UNC5B, TRIM55, KNG1, ADGRF4, LAT2, MAPK1, MMP2, CD209, CRACR2A, PIK3CG, ATF6B, PRMT9, MAP3K19, KAT6B, CAB39L, CEP295, TRPM2, ADGRG6, PAG1, THY1, STK26, NR6A1, ASPA, SLC9A4, CHD1, GATB, LRRIQ3, OPRM1, UIMC1, RTN4R, METTL16, SLC1A1, ABAT, RXFP2, SLC38A2, VCAN, FOXN3, TENM2, LAMB2, ADAM2, AMBP, TUBA1A, MTERF2, RXFP1, PSMB9, C4A, DECR1, CFAP45, DLD, HACD1, KRT2, SPI1, MAGI1, CASR, CCN2, FXYD1, HMGN2, ENTPD1, PROP1, BMAL1, RAG2, WEE2, NR5A1, IFIH1, FBXO32, LGTN, ELSPBP1, ZSCAN26, TNK2, DNAJC5B, FFAR2, SGMS1, CENPC, NR1H2, APLP2, RAG1, GALNT15, BCAT2, ENPP2, PSMB8, PTGIS, ASIC1, RHOT2, ADCY8, ZBED6, RAB1B, CLIP3, PRRT2, RTL1, ESR1, MOCS3, SMARCA5, NEURL1, CALCR, ADGRG2, P3H2, ICE2, MTFR2, NDC1, DHX58, GTF3A, SRPRB, ATP2B4, ABCC8, ADGRL4, FABP3, CEP83, NR1I2, BDKRB1, ATOH1, MRPL58, MYH14, SLC17A4, MT-CYB, GP9, EIF4G1, MMP25, VIPAS39, DHRS4, ADGRE1, PRRC2C, ABCG2, ITGA2, SORBS3, CACNB1, TEAD4, VARS1, TRIM77, HACD3, GRIK2, NAF1, ITIH4, CEP41, LTA, OXCT1, SLC5A5, CIPC, KAT7, DDR1, RLN3, SRSF5, ADGRG5, ERC1, TNFSF12, PDE5A, USP7, P3H3, ITGB3, SLC22A8, GALNT16, NOS1, CD70, FCER2, PCK2, VEGFA, BEST1, DHX16, BLOC1S6, KDM7A, CFAP57, KIFBP, DUSP1, ARHGEF2, ADGRG3, BRD2, SEC62, MCHR2, ADGRF3, RAD51B, KLRK1, CRISP1, PLIN5, TXNRD1, EWSR1, DNAJC3, MAT2A, ITGB1, CNP, NOC3L, SUN5, KCNN4, ADGRL2, TENM4, IGF2R, CFAP70, JADE1, ABCC12, PAPPA, MAPK9, CD274, ADGRF1, SMAP2, DRC11L, CERS4, RUNX3, TNFRSF8, BAMBI, SON, TIMP3, PDCD1LG2, SRGAP2, COLGALT1
